Paper: PMC3930112
Source: Rummagene, which extracts columns of genes from supplementary tables. Genes are given as human symbols even where the study used another organism, and not in the table's order.

Column: main.nxml--L-3
Caption: seems to be an extensive variation in location reflective of the measure used (see **Table 2**)  Three most important clustering coefficientsPzF4P4F7T5C3T4T6
Genes (5): C3 CD1A CD4 F7 SLC10A4
